Source: Rummagene, which extracts columns of genes from supplementary tables. Genes are given as human symbols even where the study used another organism, and not in the table's order.

Genes (1159): AARD AASS ABCA2 ABCD1 ABCG4 ABHD6 ABTB3 ACBD7 ACE2 ACHE ACKR3 ACOX3 ACOXL ACSL6 ACSM4 ACTR1B ACVRL1 ADAM19 ADAMTS15 ADAMTS16 ADAMTS20 ADAMTS3 ADAMTS7 ADAMTS9 ADCY5 ADCY6 ADCYAP1R1 ADD2 ADGRF4 ADGRG5 ADGRG7 ADORA1 ADORA2A AEBP1 AGAP3 AGL AGPAT3 AHNAK AK4 AK5 AKT1 ALAD ALOX12 ALPK2 ALPK3 AMFR AMIGO2 AMOT AMZ1 ANGPT2 ANKRD1 ANKRD18B ANKRD34B ANKRD35 ANKRD55 ANKRD6 ANKS1B ANO8 ANPEP ANXA2 ANXA6 AP1M2 APCDD1L APLNR APLP2 APOBEC3D APOBEC3F APOBEC3G APOE AR ARC ARFGAP3 ARHGAP20 ARHGAP24 ARHGAP28 ARHGAP29 ARHGAP31 ARHGAP39 ARHGAP40 ARHGAP42 ARHGEF17 ARHGEF25 ARL4D ARRB1 ARSJ ARSL ASB5 ASTN1 ATCAY ATL1 ATOSB ATP12A ATP1A2 ATP1A3 ATP8A2 ATPSCKMT ATRNL1 ATXN1 B3GALT5 B4GALNT3 B4GALT4 BAG3 BAHCC1 BAMBI BBS2 BCAR3 BCL7C BCORL1 BDKRB2 BDNF BEND3 BEND4 BHLHE40 BID BLM BMF BMI1 BMP1 BMP2 BMP4 BMP5 BMPER BMPR2 BNC2 BRSK1 BTG2 C16orf89 C1QTNF6 C1orf116 C1orf226 C2CD2L C3 C5 C7 CA2 CACNA1D CACNA2D3 CALCB CALCOCO1 CALCR CAMKK2 CAMKV CASQ2 CBLN2 CBX8 CCDC152 CCDC172 CCDC3 CCDC73 CCDC81 CCDC92 CCKBR CD151 CD1D CD24 CD300E CD48 CD74 CD83 CD99 CDC42EP1 CDC42EP4 CDC50B CDCP1 CDH1 CDH13 CDH2 CDH24 CDKL2 CDKN1B CDKN1C CDKN2B CDKN2C CDO1 CELF5 CENPU CEP112 CEP15 CER1 CERCAM CERS4 CFAP91 CFAP95 CHAC2 CHD3 CHGA CHGB CHL1 CHRNB2 CHST11 CHST4 CITED2 CKMT1A CLDN1 CLDN10 CLDN4 CLDN7 CLIP2 CLIP4 CLSTN2 CNKSR2 CNMD CNTN3 CNTN4 CNTNAP2 COA6 COL13A1 COL15A1 COL18A1 COL19A1 COL1A2 COL23A1 COL27A1 COL3A1 COL4A1 COL4A2 COL4A5 COL4A6 COL5A1 COL5A2 COL6A1 COL6A2 COL6A6 COL9A2 COLEC12 CORO1A CP CPE CPEB2 CPED1 CPNE7 CPNE9 CPXM1 CR2 CRABP1 CRABP2 CRB2 CRELD1 CRHBP CRIP3 CRTC3 CRYAB CRYBB1 CSMD3 CST1 CTBS CTDSP1 CTSZ CTTNBP2 CUBN CXCL16 CXCR4 CYCS CYGB CYP1B1 CYP26A1 CYP27A1 CYP2B6 CYP2S1 CYTL1 DACH1 DACT2 DCHS1 DCHS2 DCLK1 DCX DDX25 DENND2A DERL3 DIO3 DKK1 DKK4 DLC1 DMPK DMTN DNAH11 DNAH5 DNAJA4 DNAJC12 DNAJC6 DNMT3B DOK6 DPP10 DPPA4 DPYSL5 DRAXIN DSCAM DTX1 DTX3L DUSP10 DUSP2 DUSP26 DUSP4 DUSP8 DYDC2 DYNC1I1 EAF2 EBF3 ECEL1 ECM1 ECT2L EDA EEF1E1 EFEMP2 EFNA2 EGF EGFLAM EGR1 EGR2 EHBP1L1 EIF4E3 EIF5AL1 ELAVL2 ELAVL4 ELFN1 ELMO1 ELMOD1 ELOVL2 EMILIN2 EML2 EML3 ENC1 ENHO ENO3 ENPEP EOMES EPB41L3 EPB41L4B EPHA2 EPHA4 EPHB3 EPSTI1 ERBB4 ESRP1 ETS1 ETS2 EVX1 EYA2 F13A1 FABP3 FAM110C FAM13C FAM167A FAM20A FAM222A FAM3B FAM89A FANK1 FARSB FAXDC2 FBLN1 FBLN2 FBN1 FBN2 FBP1 FBXL16 FBXO34 FCHO1 FCRL5 FERMT1 FEZ1 FEZF1 FGF10 FGF17 FGF19 FGF2 FGF8 FGFBP3 FGFR3 FGFRL1 FHIP2B FIBIN FIGNL2 FLNB FLNC FLRT2 FLRT3 FMN2 FMO5 FMOD FN1 FN3K FOS FOXD3 FOXF1 FOXL2NB FOXQ1 FREM1 FRMD4B FRRS1 FRZB FSHR FST FURIN FZD1 FZD8 GAB2 GABARAPL1 GABRA3 GABRA5 GABRB2 GABRP GADD45A GADD45B GALC GALNT10 GALNT3 GAPT GAS2L1 GAS7 GASK1B GATA2 GATA3 GATA4 GATA6 GATM GCNT1 GDAP1 GDAP1L1 GDI1 GDPD2 GFRA2 GIPC2 GJA4 GJA5 GJB7 GLB1L2 GLB1L3 GLDC GLIPR2 GLMN GLS2 GLT1D1 GMPR GNG3 GNG4 GOLGA6C GPATCH11 GPATCH4 GPC2 GPR143 GPR160 GPR19 GPR37 GPR83 GPSM2 GRAMD1C GRAP2 GREB1L GREM2 GRHL1 GRHL2 GRIA4 GRM4 GRP GRPR GSG1 GUCY1A1 GYPA GYPB GYPE H1-0 H2BC5 H3C10 H4C3 HAGH HAND1 HAPLN1 HAPLN4 HAS2 HDAC9 HDC HEG1 HESX1 HGSNAT HHAT HHEX HHIP HLA-DQA1 HLA-DQB1 HLA-DRB1 HLA-DRB5 HLX HMGN5 HMX2 HNF4A HOOK1 HOXB2 HOXB3 HOXB4 HOXB5 HOXB6 HOXB7 HOXB8 HOXB9 HP HPCAL4 HPRT1 HS3ST3A1 HS3ST3B1 HSD17B6 HSPB8 HSPE1 HSPG2 HTR1E HTR3A HTRA1 IDO1 IER3 IFI16 IGF2 IGFBP5 IGSF1 IGSF10 IGSF11 IGSF5 IGSF9 IL12RB2 IL13RA1 IL1R1 IL6ST INF2 INKA2 INPPL1 IRF4 IRX3 ISL1 ITGA11 ITGA4 ITGA5 ITGA8 ITGA9 ITGB2 JAKMIP1 JCAD JUN JUND KCNA5 KCND2 KCNF1 KCNG1 KCNG3 KCNJ3 KCNJ8 KCNK12 KCNK2 KCNQ3 KCNQ5 KCTD13 KDM6B KEL KHK KIF13B KIF26B KIFAP3 KIFC3 KLB KLF5 KLF8 KLHDC7A KLHL22 KLK10 KLRG1 KMT5C L1CAM L1TD1 LAD1 LAMA1 LAMB2 LARGE2 LCK LCTL LDB3 LDLRAD4 LEFTY2 LGR5 LHFPL4 LHX1 LIFR LINGO1 LIX1L LMNTD1 LNX1 LOXL4 LPAR3 LRAT LRIG3 LRP1B LRRC3 LRRC32 LRRC4C LRRC7 LRRN3 LRRN4 LTBP1 LTBP2 LTBP3 LTBP4 LUM LUZP2 LY6E LYL1 LYPD3 MACC1 MAGEB3 MAGI3 MAMLD1 MAN1A1 MANEA MANEAL MAP3K10 MAP7 MAP7D1 MAP7D2 MAPK10 MAPK8IP3 MARK4 MARVELD3 MATCAP2 MATK MATN3 MBNL2 MCC MCCC1 MCF2L2 MCOLN2 MCOLN3 MEGF8 MEGF9 MEIS1 MEIS2 MEIS3 MEPE MERTK MET METTL8 MGST2 MINAR1 MITF MIXL1 MKX MMP14 MMP15 MNX1 MOB3B MOCOS MOK MPV17L MPZL2 MRC2 MRO MSX1 MSX2 MT1F MT1X MX1 MXD4 MXRA5 MXRA8 MYCN MYCT1 MYL4 MYL7 MYO5C MYOCD MYOF MYOM1 MYPOP MYRF NANOG NAP1L3 NBPF15 NBPF9 NCAM1 NCAN NDRG1 NDST4 NDUFA5 NECAB1 NECAB3 NEFM NEGR1 NELL2 NFASC NFATC1 NFE2L3 NFIC NFKBIA NFKBIZ NHERF2 NKAIN1 NKD1 NKX2-5 NLGN1 NLGN3 NLGN4X NLGN4Y NMI NMNAT2 NMRK2 NOG NOP16 NOPCHAP1 NOTUM NPNT NPPB NRCAM NRG1 NRIP3 NRP1 NRP2 NSG1 NSMCE3 NTN1 NTN4 NTRK1 OAS1 OPLAH OPRL1 OPTN OS9 OVCH2 OXTR P2RX5 P3H2 P4HA2 PACS1 PAG1 PAH PAK1IP1 PALM PALM2AKAP2 PAX7 PBXIP1 PCBP4 PCDH10 PCDH20 PCDH7 PCED1A PCLO PCSK2 PCYT1B PDE10A PDE4D PDGFA PDGFRA PDLIM3 PDZRN4 PEAR1 PEG10 PEX5L PGBD5 PGM1 PGM5 PHC1 PHC2 PHOSPHO2 PHYHIP PIK3R1 PIK3R5 PIM2 PIP4P2 PITPNM1 PITPNM2 PITX1 PITX2 PKHD1L1 PKIG PKM PKN3 PLA2G3 PLA2G4C PLA2G7 PLAGL1 PLAU PLCB1 PLCE1 PLCXD3 PLD1 PLEKHH3 PLOD2 PLPP4 PLPPR3 PLSCR4 PLXNA2 PLXNA3 PMAIP1 PMEL PMP22 PNPLA5 POLR3G POU3F1 POU5F1 PPARGC1B PPFIBP2 PPM1E PPM1K PPP1R13L PPP1R15A PPP1R17 PPP1R1A PPP1R1B PPP1R3F PPP1R9B PPP2R2B PRDM1 PRDM14 PRDM16 PRDM6 PREX1 PRICKLE1 PRKCB PROB1 PROK2 PROM1 PROS1 PRPS2 PRR14 PRR15 PRSS1 PRSS23 PRSS35 PRTG PRUNE2 PSKH2 PSMB8 PSMG4 PSTPIP2 PTBP2 PTCH2 PTGR1 PTH1R PTPRM PTPRO PTPRZ1 PTX3 PYCARD PYGM PYGO1 QPCT RAB19 RAB39B RABGAP1L RADIL RAI1 RASAL1 RASEF RASGEF1B RASGRP2 RASGRP3 RASL12 RASSF10 RBFOX3 RBM20 RBM24 RCAN3 RELN REXO2 RFPL2 RGMB RGS5 RGS6 RHAG RHOBTB3 RILPL1 RIMBP2 RIPOR1 RIPPLY1 RIT2 RNASE4 RND3 RNF144B RNF152 RNF215 RNPEPL1 ROR2 RORB RPP40 RPRM RRAGD RRBP1 RSPO3 RTL1 RTN4RL1 RUNDC3B RUNX1 RUSC2 RUSF1 RXRG RYR1 S100A13 S100Z S1PR1 S1PR3 SAMD11 SAMD3 SAMHD1 SCARF2 SCG3 SCG5 SCGB3A2 SCN2A SCN9A SCNN1A SEC14L2 SEC14L5 SEL1L3 SEMA3C SEMA3E SEMA4C SEMA6D SERHL2 SERINC3 SERPINB6 SERPINB9 SERPINE2 SERTAD2 SERTM1 SETD7 SEZ6 SEZ6L SFRP2 SH2D5 SH3PXD2A SH3RF1 SHANK2 SHB SHC2 SHOX2 SHROOM4 SIDT2 SIL1 SIPA1L2 SKA3 SLA SLC15A3 SLC16A12 SLC16A14 SLC16A3 SLC16A9 SLC1A1 SLC1A6 SLC24A4 SLC25A21 SLC29A4 SLC2A14 SLC2A3 SLC30A4 SLC35A3 SLC35F3 SLC38A4 SLC40A1 SLC41A2 SLC46A3 SLC51A SLC5A5 SLC6A1 SLC6A15 SLC9A9 SLCO2A1 SLCO4A1 SLFN11 SLFN5 SLIT3 SLITRK2 SMAD6 SMARCD3 SMIM3 SMPD1 SMPDL3B SNCG SNTB1 SNTG2 SNURF SOCS3 SORCS3 SOX17 SOX2 SOX5 SOX6 SP100 SP5 SP8 SPIB SPN SPOCK3 SPSB1 SPTSSB SRC SSC5D SSUH2 ST14 ST3GAL2 ST3GAL5 ST6GALNAC2 ST8SIA1 ST8SIA3 ST8SIA4 STAC STAC2 STAMBPL1 STARD10 STC1 STEAP1 STIM1 STK31 STMN2 SULF2 SUN2 SVEP1 SWSAP1 SYNE1 SYNPO SYNPO2 SYT14 SYT6 TAC1 TAFA4 TAGLN2 TAGLN3 TAP1 TBC1D9 TBR1 TBX20 TBX3 TCAF1 TCIM TDRD1 TDRD7 TECPR1 TENM2 TENM4 TENT5B TERF1 TESC TEX15 TFCP2L1 TGFB1 THBS2 THSD7B TIMM8A TIMP4 TIPARP TJP2 TLE2 TLL2 TLR3 TMBIM1 TMC2 TMC6 TMEFF1 TMEM100 TMEM125 TMEM130 TMEM150C TMEM151B TMEM200B TMEM255A TMEM26 TMEM59L TMEM86A TMEM88 TMOD1 TMPRSS11E TMTC2 TNC TNFRSF11B TNFRSF19 TNFRSF8 TNFSF11 TNFSF4 TNMD TNRC18 TOR4A TOX TP53I11 TP53I13 TPPP3 TRDN TRERF1 TRHDE TRIM22 TRIM54 TRIM9 TRIML2 TRMT61A TRPA1 TRPM3 TRPV3 TRPV4 TSHZ1 TSKU TTC39C TTPA TTYH1 TUBA4A TWIST1 UBE2D1 UBE2L6 UGP2 UGT8 UMODL1 UNC13A UNC13C UNC5C UNC5D UNC93B1 USP18 USP44 VASH1 VASH2 VDR VGLL3 VIM VIPR2 VSNL1 VSTM4 VWA2 VWDE VWF WDR17 WDR86 WLS WNT11 WNT3 WNT9B WT1 WTIP YPEL2 ZAP70 ZBTB42 ZCCHC24 ZDHHC15 ZDHHC22 ZDHHC8 ZEB1 ZEB2 ZFHX2 ZFP42 ZFPM2 ZNF107 ZNF239 ZNF33B ZNF365 ZNF395 ZNF436 ZNF467 ZNF483 ZNF485 ZNF493 ZNF506 ZNF589 ZNF611 ZNF703 ZNF718 ZNF792 ZNF878 ZNF883 ZSCAN10
Column: mmc2.xlsx-Commonly_expressed_genes-gene
Caption: down-regulated genes significantly overlapped between the two datasets, with 735 and 433 genes, respectively (**Table S2**)  Table S2. Selection of genes for CMap analysis

Genes (150): ACKR3 ADAMTS9 AHNAK ALPK2 ANKRD1 APLNR APOBEC3G ARL4D ARSL BAMBI BMP4 BMPER BTG2 CCDC3 CCDC81 CD48 CDH13 CDKN2B CER1 CHL1 CITED2 CLSTN2 COL13A1 COL27A1 COL3A1 COL4A1 COL4A2 COL5A1 COL5A2 COL6A1 COL6A2 COL9A2 COLEC12 CPE CPED1 CRHBP CTSZ CYP26A1 DACH1 DIO3 DKK1 DKK4 DLC1 DOK6 DUSP4 EGFLAM ELOVL2 EOMES ERBB4 FAM89A FGF17 FLNC FLRT3 FOXQ1 FREM1 FRZB FST FURIN GAB2 GABRB2 GASK1B GATA4 GATA6 GYPA GYPB GYPE HAND1 HAPLN1 HDC HS3ST3A1 HTRA1 IER3 IGF2 ITGA4 ITGA9 JAKMIP1 KDM6B KIFC3 KLF8 LDLRAD4 LGR5 LHX1 LIX1L LRRN4 LUM MAMLD1 MAN1A1 MATN3 MEIS2 MEPE MIXL1 MMP14 MRC2 MSX2 MXRA5 MYCT1 MYOCD MYOF NOTUM NPNT NRCAM NRP1 NRP2 NTN1 P3H2 PCDH10 PDZRN4 PGM5 PIK3R5 PITX2 PLCXD3 PLPP4 PLXNA2 PRDM1 PROS1 RASGRP3 RBM24 RFPL2 RHAG RHOBTB3 ROR2 RSPO3 SEMA3E SERHL2 SERPINE2 SHOX2 SIPA1L2 SLC16A3 SLC46A3 SLCO2A1 SMAD6 SOCS3 SOX17 ST8SIA4 SVEP1 TBX3 TDRD7 TGFB1 THSD7B TNC TNFRSF19 TNRC18 TRPA1 UNC5C VIM VWF WLS ZAP70 ZEB2 ZFPM2
Column: mmc2.xlsx-Drug_repurposing_genes-Up-regulated_genes
Caption: down-regulated genes significantly overlapped between the two datasets, with 735 and 433 genes, respectively (**Table S2**)  Table S2. Selection of genes for CMap analysis

Genes (148): ACOXL ACSL6 ADCYAP1R1 ANKRD18B AP1M2 ATP1A2 ATP8A2 BDNF BNC2 CAMKV CCDC172 CD74 CDC50B CDCP1 CDH1 CDKL2 CEP15 CFAP95 CHGA CHST4 CKMT1A CLDN10 CLDN7 CNMD CR2 CRABP1 CRIP3 CYP2S1 DCX DDX25 EAF2 EGR1 EIF5AL1 ESRP1 FEZF1 FGF19 FGF2 FOXD3 FOXL2NB GABRP GALNT3 GDAP1 GDPD2 GIPC2 GJB7 GLB1L3 GPR160 GPR19 GRHL1 GRHL2 GRIA4 GRM4 GSG1 H4C3 HESX1 HMGN5 HOOK1 IDO1 KCND2 KLB KLRG1 LAD1 LCK LRAT LUZP2 MAP7D2 MARVELD3 MT1F MX1 MYCN MYO5C NANOG NECAB1 NFE2L3 NKAIN1 NMI NMRK2 NOP16 NOPCHAP1 NSG1 PAH PCLO PDGFA PEX5L PHC1 PIM2 PLA2G4C PMAIP1 PMEL POLR3G POU3F1 PPARGC1B PSMB8 PTBP2 PTPRZ1 PTX3 RND3 RNF144B RORB SCG3 SCG5 SCGB3A2 SCN2A SCN9A SCNN1A SEC14L5 SFRP2 SHANK2 SLC16A14 SLC25A21 SLC38A4 SLC41A2 SLC51A SLC5A5 SLCO4A1 SMPDL3B SNTB1 SOX2 SP100 SPTSSB ST14 ST8SIA3 STAMBPL1 STEAP1 SYNPO2 SYT14 SYT6 TAFA4 TENT5B TERF1 THBS2 TIMP4 TLL2 TNFRSF8 TOX TRIM22 TRIML2 TTC39C UBE2L6 UNC13A UNC5D USP18 USP44 VSNL1 VWDE ZDHHC15 ZNF883 ZSCAN10
Column: mmc2.xlsx-Drug_repurposing_genes-Down-regulated_genes
Caption: down-regulated genes significantly overlapped between the two datasets, with 735 and 433 genes, respectively (**Table S2**)  Table S2. Selection of genes for CMap analysis

Genes (19): CREB3L2 EOMES FOXH1 GATA6 GSC HHEX LHX1 MIXL1 MSX1 OTX2 PITX2 PLSCR1 SNAI1 SP5 TBX6 TBXT TGIF1 ZIC2 ZIC3
Column: mmc4.xlsx-Differentially_expressed_TFs-PS_vs_hESC; mmc4.xlsx-Differentially_expressed_TFs-genes
Caption: OTX2, whereas FOXH1, MSX1, SP5, and TBXT were among the set of ME inducers (**Table S4**)  Table S4. Differentially expressed TFs

Genes (59): ADNP BBX CUX1 EOMES FOXA2 GATA6 GSC GTF2I HHEX HIC2 HIF1A HIF3A JUND KLF6 KLF8 LHX1 LRRFIP1 MEIS3 MIXL1 MXD4 NR6A1 OTX2 PBX2 PITX2 PLSCR1 PRDM1 RXRA SALL4 SATB1 SKIL SMAD2 SMAD5 SOX12 SOX17 SOX4 SREBF2 SRY TCF7L1 TEAD1 TEAD2 TGIF1 YY1 ZFP14 ZIC2 ZKSCAN1 ZNF217 ZNF24 ZNF281 ZNF292 ZNF322 ZNF33A ZNF397 ZNF581 ZNF587 ZNF652 ZNF730 ZNF791 ZNF90 ZNF91
Column: mmc4.xlsx-Differentially_expressed_TFs-DE_vs_hESC; mmc4.xlsx-Differentially_expressed_TFs-genes_1
Caption: OTX2, whereas FOXH1, MSX1, SP5, and TBXT were among the set of ME inducers (**Table S4**)  Table S4. Differentially expressed TFs

Genes (40): BBX CDX1 CDX2 CDX4 FOXH1 GTF2I HES6 HES7 HIC2 HOXA1 HOXB1 HOXB3 HOXB4 KLF6 LEF1 MIXL1 MLXIP MSX1 NR6A1 PLAGL2 POU2F1 REST SALL1 SALL4 SMAD5 SOX11 SP5 TBX3 TBX6 TBXT TCF4 VEZF1 ZBTB38 ZEB2 ZKSCAN1 ZNF292 ZNF322 ZNF33A ZNF587 ZNF90
Column: mmc4.xlsx-Differentially_expressed_TFs-ME_vs_hESC; mmc4.xlsx-Differentially_expressed_TFs-genes_2
Caption: OTX2, whereas FOXH1, MSX1, SP5, and TBXT were among the set of ME inducers (**Table S4**)  Table S4. Differentially expressed TFs

Genes (109): AR ATF1 ATF2 ATF4 ATF6 BMAL1 CEBPA CEBPB CEBPD CEBPE CLOCK CREB1 CREB3 CREB3L1 CREB3L3 CREB3L4 CREB5 DDIT3 E2F2 E2F3 E2F4 E2F5 EGR1 EGR2 ELK1 ELK4 EPAS1 ERG ESR1 ESR2 ETS1 ETS2 ETV4 FLI1 FOS FOXO1 GLI1 GLI2 GLI3 HIF1A IRF3 IRF5 IRF7 IRF9 JUN LEF1 MAX MECOM MYB MYBL1 NFAT5 NFATC1 NFATC2 NFATC3 NFATC4 NFE2L2 NFIC NFKB1 NFKB2 NPAS2 NR3C2 PAX6 PAX8 PGR POU2F1 POU2F2 POU3F2 PPARA PPARD PPARG RARA RARB RARG RBPJ RBPJL REL RELA RELB RUNX1 RXRA RXRB RXRG SMAD1 SMAD3 SMAD4 SMAD5 SMAD9 SP3 SP4 SPI1 SREBF1 STAT1 STAT2 STAT3 STAT4 STAT5A STAT5B STAT6 TCF7 TCF7L1 TCF7L2 TFAP2A TFDP1 TFDP2 TP63 TP73 USF1 USF2 WT1
Column: mmc3.xlsx-top_TFs_75748-Unnamed_0
Caption: 2015 were clustered. DNA repair and spermatogenesis pathways were significantly up-regulated in early stages (**Table S3**)  Table S3. Gene set variation analysis (GSVA) enrichment scores for pathways and TFs

Genes (115): AR ATF1 ATF2 ATF4 ATF6 BMAL1 CEBPA CEBPB CEBPD CEBPE CLOCK CREB1 CREB3 CREB3L1 CREB3L3 CREB3L4 CREB5 DDIT3 E2F2 E2F3 E2F4 E2F5 EGR1 EGR2 ELK1 ELK4 EPAS1 ERG ESR1 ESR2 ETS1 ETS2 ETV4 FLI1 FOS FOXO1 GLI1 GLI2 GLI3 HIF1A IRF3 IRF5 IRF7 IRF9 JUN LEF1 MAX MECOM MITF MYB MYBL1 NEUROG3 NFAT5 NFATC1 NFATC2 NFATC3 NFATC4 NFE2L2 NFIA NFIC NFKB1 NFKB2 NPAS2 NR3C2 PAX1 PAX6 PAX8 PDX1 PGR POU2F1 POU2F2 POU3F1 POU3F2 PPARA PPARD PPARG RARA RARB RARG RBPJ RBPJL REL RELA RELB RUNX1 RXRA RXRB RXRG SMAD1 SMAD3 SMAD4 SMAD5 SMAD9 SP3 SP4 SPI1 SREBF1 STAT1 STAT2 STAT3 STAT4 STAT5A STAT5B STAT6 TCF7 TCF7L1 TCF7L2 TFAP2A TFDP1 TFDP2 TP63 TP73 USF1 USF2 WT1
Column: mmc3.xlsx-top_TFs_109658-Unnamed_0

Paper: PMC10031281
